Paper: PMC9942347
Gene lists read by software from the paper's tables and supplementary files (Rummagene). Names were converted to human gene symbols, whatever the organism studied; row order is not kept.

Column: 40164_2023_388_MOESM1_ESM.xlsx-Table_3-Table_3_Univariate_Cox_analysis
Caption: and dispersion, and there is a significant difference in overall survival between clusters (Fig. **1**)  Additional file 1: Table S1. CHCAMS cohort information
Genes (60): C1QA, C1QB, C1QBP, C1QC, C1QL2, C1QL3, C1QL4, C1QTNF1, C1QTNF2, C1QTNF3, C1QTNF4, C1QTNF5, C1QTNF6, C1QTNF7, C1QTNF8, C1QTNF9, C1QTNF9B, C1R, C1RL, C1S, C2, C3, C3AR1, C4A, C4B, C4BPA, C4BPB, C5, C5AR1, C5AR2, C6, C7, C8A, C8B, C8G, C9, CD46, CD55, CD59, CD93, CFB, CFH, CFHR1, CFHR2, CFHR3, CFHR4, CFHR5, CFI, CFP, CR1, CR1L, CR2, FHL1, ID1, MASP1, MASP2, MBL2, RPS19, SERPING1, VSIG4

Column: 40164_2023_388_MOESM1_ESM.xlsx-Table_4-Table_4_Multivariate_Cox_analysis
Caption: and dispersion, and there is a significant difference in overall survival between clusters (Fig. **1**)  Additional file 1: Table S1. CHCAMS cohort information
Genes (5): C1QBP, C1QTNF6, C1QTNF9, CR2, ID1
